Paper: PMC9822106 (part 11 of 178)
Source: Rummagene, which extracts columns of genes from supplementary tables. Genes are given as human symbols even where the study used another organism, and not in the table's order.

Column: pcbi.1010761.s009.xlsx-Endo_GEMs-V1068
Genes (26): LYVE1, POLG2, FAM193B, GABARAPL1, RAB29, TCHP, ABHD14A, HIC2, RAF1, POC5, KLF8, ZNF264, TTN, HAUS2, MBOAT7, PPWD1, CXCL8, CORO1C, PHLPP2, MAGT1, VPS39, B4GALT5, TMTC2, ZNF292, GOLGA8B, SCAMP4

Column: pcbi.1010761.s009.xlsx-Endo_GEMs-V1069
Genes (24): BAHD1, UNC119, ZNF236, NR4A2, PRKAG2, ABHD14A, DDHD2, ZNF821, P2RY8, GTF2B, PLXNB2, CHI3L1, RASD1, PHACTR4, CREBZF, DBF4, MCRIP2, PNPLA8, RAB27A, DCN, ZNF787, CNNM3, GZMK, KMT2C

Column: pcbi.1010761.s009.xlsx-Endo_GEMs-V1070
Genes (27): NAAA, LRRC58, SGTB, METTL15, ARL8A, ZNF500, CORO1C, ETFBKMT, SLC31A2, FBXO28, GNG11, CD36, SHLD2, CDK19, FXYD6, TMEM107, H4C3, RAB4B, TGFBR3, MMRN1, UBR3, MRNIP, MOSPD2, INO80D, CKAP4, RRN3, NXPE3

Column: pcbi.1010761.s009.xlsx-Endo_GEMs-V1071
Genes (26): RAB3D, RPUSD2, PRKRIP1, GALK2, THSD1, AZI2, BACH2, PM20D2, ZNF865, POLM, RIC8B, SRGAP2C, TMEM167B, ZC3H18, SF3B3, POGK, SUGP2, PDE7A, DSC3, IRAK1, CRCP, CUL9, LRRC8D, ST3GAL1, FBLN1, ANKDD1A

Column: pcbi.1010761.s009.xlsx-Endo_GEMs-V1072
Genes (26): FAM110D, OAF, ZBTB20, NR2C2, ZNF784, AHR, THSD1, TLR2, EPHX2, LEAP2, RNF14, ATG7, PI4KB, WDR83, MAPKAPK2, RAD51D, RABEP2, KLF7, SGSM3, SULF1, TRIM23, SMARCA2, CAMK2D, RAD51B, RAP2C, BGN

Column: pcbi.1010761.s009.xlsx-Endo_GEMs-V1073
Genes (28): ITGA6, FBXW11, KMT2C, SLC35E2B, ATG7, DENND4C, SFN, RAB3GAP2, COL5A1, VAMP1, NLRC5, ZNF136, HFE, ZBTB44, GM2A, CFB, ITPRID2, ZMYND11, PKN2, PDCD1, ITFG2, ZNF227, HOXB4, GADD45B, RBSN, MRPL1, PGGT1B, NEK4

Column: pcbi.1010761.s009.xlsx-Endo_GEMs-V1074
Genes (28): POLM, DOP1B, GSK3B, XRCC4, ZNF544, SLC33A1, PSAP, ZNF429, AKAP17A, FOXO1, DNAJA4, ZRANB1, EDEM1, PIK3R1, SERAC1, NUDCD3, CCND1, SYNE1, DUSP2, SP2, NCOA6, NAGA, UMAD1, ZXDC, COG1, BCL2L11, POLG2, PAGE2

Column: pcbi.1010761.s009.xlsx-Endo_GEMs-V1075
Genes (25): NINL, TOP2B, CEP290, IL24, NEK7, CNTRL, RPS6KA3, TMEM161B, AP1G2, IL13RA2, RPS3, NUDCD3, UBXN2B, S100A4, PMAIP1, CYB5R1, NAALADL1, ZDHHC7, SLX4, ANKRD36B, G2E3, INPP5A, ZMIZ1, C17orf67, ZSWIM1

Column: pcbi.1010761.s009.xlsx-Endo_GEMs-V1076
Genes (24): MVB12B, TUBB4B, MTMR12, PRKX, CNOT8, NDRG1, LARP4B, ZNF180, POM121C, SERPINH1, FAR2, DBF4B, ZNF347, ZNF638, PCGF3, DBF4, ELF4, MTSS1, MAP3K11, MCM3, FOXO3, DIDO1, TUBGCP4, PMAIP1

Column: pcbi.1010761.s009.xlsx-Endo_GEMs-V1077
Genes (28): LRBA, PARP12, TBC1D20, TTC38, NAALADL1, AMN1, MYO6, PDPR, JAK3, APOD, ACSS1, VIM, CSNK1G3, FBXO32, FRAT1, NBEAL2, HERC5, KIAA0586, ZBTB4, ATP13A3, PPP6R3, ZBTB21, POLI, ACCS, PHF21A, ATOSA, VPS13A, TAF8

Column: pcbi.1010761.s009.xlsx-Endo_GEMs-V1078
Genes (26): PSPC1, CYTH3, ZNF544, TMEM107, NBPF15, TATDN2, ZNF786, CCDC184, AFF3, GTF2IRD2, KCTD18, ZNF8, MATN3, ZFP14, STRN3, FAM219B, INTS15, POLRMT, SPATA33, SEC23IP, PGAP1, ATP5MGL, MAU2, KRT6C, ZNF384, SUPT6H

Column: pcbi.1010761.s009.xlsx-Endo_GEMs-V1079
Genes (28): SUZ12, MBD6, ATXN2L, PREPL, TSLIG2, KLHL9, SETD6, USF3, NECTIN2, ZNF514, MED1, VPS50, TMEM191B, LENG8, DDX60, SFR1, GIMAP8, PRR12, ICOSLG, ARHGEF7, CENPB, SPAST, CCR4, ZNF747, ACSS2, AKAP11, MTSS1, LIMD1

Column: pcbi.1010761.s009.xlsx-Endo_GEMs-V1080
Genes (27): TRIB2, BLOC1S3, GRAMD1B, IFITM3, CA13, C2orf68, NTHL1, ZNF280D, SLCO2B1, KMT2B, CLMB, TTC33, TMEM41B, PARP6, ZNF678, NBPF15, H6PD, MED17, CACNB1, ANGEL2, PALM, APOD, ADIRF, IGFBP2, SYT11, TM6SF1, OXR1

Column: pcbi.1010761.s009.xlsx-Endo_GEMs-V1081
Genes (26): PROCA1, TANGO6, MSH3, CUL3, POLRMT, MTO1, RNF14, TIFA, RPRD2, ZNF200, LYRM7, AGAP6, CUL2, PUS10, ZNF814, KMT2D, MCM3AP, CUL4A, CENPC, KCTD2, MED17, IL6R, DPYD, CLEC10A, RBM41, SFR1

Column: pcbi.1010761.s009.xlsx-Endo_GEMs-V1082
Genes (25): VPS53, WRN, ADAMTS1, AOAH, GPM6B, D2HGDH, DNAAF9, BCL2L11, NAMPT, ANKRA2, MTO1, PKIG, TUG1, CLASP2, UVSSA, TSLIG3B, S100PBP, KDM5C, KLHL24, FEM1A, HECA, ATE1, FYCO1, PRR12, PHF7

Column: pcbi.1010761.s009.xlsx-Endo_GEMs-V1083
Genes (26): ERCC5, DHRS1, RCHY1, MNT, RIPK3, ZFPM1, FBRS, ZNF502, CTDSPL2, ADAMTS10, MMEL1, WDR11, PSD4, LYL1, PROSER3, APOL3, GNL3L, AREL1, CRACR2A, ARMCX4, SLC2A1, DDIT3, ZNF44, CXCL10, C16orf54, SULT1C4

Column: pcbi.1010761.s009.xlsx-Endo_GEMs-V1084
Genes (25): TIRAP, LTBP4, PTCH2, EPS8, ASAH1, TMEM267, ZNF274, PLPPR2, DPF3, SFRP1, LPCAT1, IRF2BP2, GGT1, HSD17B7, SGSM2, MAP3K11, AHI1, RNF168, TARBP1, OSBPL10, NIBAN1, TTF1, TET3, MORN3, SESN1

Column: pcbi.1010761.s009.xlsx-Endo_GEMs-V1085
Genes (27): PAPOLG, NHSL2, ANKAR, FAM43A, ZNF16, COL6A1, UBQLN2, ORAI2, FAM53B, RIT1, LAPTM4A, TNPO3, OPRL1, PRKAR2A, RNF170, EHBP1L1, ABCA5, CDK11B, SLC9A8, ARB2A, C3, RCOR3, ZNF624, C1orf174, DDHD2, PRMT9, LRRC69

Column: pcbi.1010761.s009.xlsx-Endo_GEMs-V1086
Genes (23): P4HA1, H2BC21, SLC39A10, FNIP2, WAPL, FAM8A1, PRKRIP1, HACD1, ZBTB24, HEATR3, EPCAM, LTBP4, PDE12, ZFC3H1, GNB5, MKNK2, PRPF18, KLHL9, DFFB, AGPAT3, TRIP12, LPGAT1, CDK11B

Column: pcbi.1010761.s009.xlsx-Endo_GEMs-V1087
Genes (24): SLC35E3, TAF4, SNAP47, SDR39U1, ZNF280D, ZBTB41, DHX37, UBR4, EID2B, SPAG9, EXOC1, SRBD1, TMEM62, CD83, WDR73, PTGER4, SLMAP, ZNF615, ZBTB20, MCRIP2, GTF3C1, ZNF493, GRB10, ZNF100

Column: pcbi.1010761.s009.xlsx-Endo_GEMs-V1088
Genes (28): ZC3H7A, NCOA6, GBP5, TEPSIN, ADAM15, CTSD, AP5M1, CDYL2, ZRSR2, PRKD3, SRBD1, TNFSF12, FMOD, ATP7A, TRABD2A, CRCP, PELI2, SPOP, UBR3, SETD4, CCDC191, C1orf56, VPS45, TAS2R14, TRMO, SLC43A2, PRCD, POLK

Column: pcbi.1010761.s009.xlsx-Endo_GEMs-V1089
Genes (28): CXCL8, PABPC3, AKTIP, ITPRIPL1, PTPRB, ZNF611, ARHGEF7, LRP3, NOTCH3, RPS6KA5, BCOR, LGALS3BP, GRAP, ST6GAL1, TMEM80, ARPIN, ARL4C, CAPN7, SNAI1, ZNF652, TMEM168, TECPR1, UBE3D, RIC1, DNAJC13, ACADSB, PRKCQ, DENND11

Column: pcbi.1010761.s009.xlsx-Endo_GEMs-V1090
Genes (28): BTAF1, RENBP, DPF2, PRR12, CCN5, EXOC3, SLF2, ARAP1, ZNRF2, LZTR1, SUGP2, ARHGEF37, USP47, AOAH, IFIT5, TUBGCP4, PTAR1, BBS2, C5orf63, TRPV2, CHFR, PAN3, EPM2AIP1, MAN2B1, SGF29, MIA3, SCAI, HUS1

Column: pcbi.1010761.s009.xlsx-Endo_GEMs-V1091
Genes (25): UQCC5, TOGARAM1, RPS6KB1, BOLA2B, MLLT3, FES, MTMR6, PGAP6, WDSUB1, ACER3, AGO1, DUSP23, FSCN1, METTL17, SLF2, PRKAG2, RGP1, S100PBP, H3-5, NPRL2, MTMR3, SLC7A7, NDST2, CD226, XBP1

Column: pcbi.1010761.s009.xlsx-Endo_GEMs-V1092
Genes (25): AMDHD2, PTAFR, CMIP, FANK1, TP53INP1, ZNF333, GCLC, ZFHX3, SAMD4A, KLF16, GON4L, DOP1B, CRABP2, CCNT2, IL6, FAM217B, RARRES2, CHM, AP5M1, POLR2M, CYB561D2, PAQR3, KANK3, AASDH, CREB1

Column: pcbi.1010761.s009.xlsx-Endo_GEMs-V1093
Genes (26): GIMAP8, MT2A, PABIR2, TPRN, SMAD3, POFUT2, SMCR8, RENBP, VTI1A, COL13A1, VPS13B, FGR, CENPW, NFYA, BRD3, HEATR3, GON4L, IVNS1ABP, TGFBRAP1, PIK3CA, HOPX, SIMC1, PIAS3, ZNF107, ING3, CLN8

Column: pcbi.1010761.s009.xlsx-Endo_GEMs-V1094
Genes (26): ZNF91, SYNGAP1, RNF38, RREB1, VAMP4, DSP, PRKCQ, NAMPT, NEK4, ZNF675, CHD1L, STAT5B, IL4R, USP19, XRRA1, RMND5A, PIK3AP1, ACKR3, ZNF284, ACACB, PDE9A, CYB561D2, TTC7A, CREB5, FILIP1, IPCEF1

Column: pcbi.1010761.s009.xlsx-Endo_GEMs-V1095
Genes (26): FES, YLPM1, CP, MICA, MFHAS1, RMND5A, ECM2, PHC1, RNF113A, PANK3, DCAKD, PCMTD2, GSTM3, LRCH3, GAPVD1, LYRM9, NVL, HNMT, SETD4, ADNP2, INTS3, ZNF510, MICAL3, FAR2, USP10, SEC24A

Column: pcbi.1010761.s009.xlsx-Endo_GEMs-V1096
Genes (27): HIPK2, PTGR3, ZNF230, PI4KA, BHLHE40, WNT10A, SWSAP1, WWP1, MAST3, ETV6, C1GALT1, IL6, DHX34, BRAF, PANK2, PLCG1, MSL1, DDX10, BATF, EGLN1, SCAMP1, APOOL, KIAA2013, ZNF740, KBTBD3, RAB3GAP2, ATP8B2

Column: pcbi.1010761.s009.xlsx-Endo_GEMs-V1097
Genes (28): CXXC1, PTER, H2BC5, CLCN6, POLL, SORD, BTN2A1, DHX38, BAG5, HSPB8, SF3B3, PRH1, MIOS, ZNF350, MAP2K7, COQ10A, PIK3CA, TBC1D5, DGKH, ZNF517, EHMT2, AGK, PRMT9, TIA1, CHML, TENT4B, TTF1, RPS3A

Column: pcbi.1010761.s009.xlsx-Endo_GEMs-V1098
Genes (25): CTBP1, FAR2, CLU, EXOC3, SLC4A7, FRMD3, NOTCH1, MRE11, TP53INP2, BTBD9, ALKBH6, FUOM, HSDL1, BMI1, IL7R, ITCH, AXIN1, ASGR1, DNASE1, LYRM9, GTF2IRD2, RP2, BCAM, PTCH2, RDH13

Column: pcbi.1010761.s009.xlsx-Endo_GEMs-V1099
Genes (28): CRCP, MAP3K1, ADAMTS9, CWF19L2, SLK, RAB11FIP2, TMEM267, SOD2, KIAA0319L, SELL, ZSWIM8, ZNF180, ZFP62, PHKG2, DNAJC5, GLMN, SMARCD3, USP20, KLF16, TPCN1, XPO7, CUX1, EXOC4, SDE2, GABARAP, TRMT6, STAG1, TXNDC16

Column: pcbi.1010761.s009.xlsx-Endo_GEMs-V1100
Genes (27): SUGP2, HMG20A, PILRB, ZNF101, CD68, ZNF836, RNF125, MTM1, ZNF784, C2orf42, TARBP1, UXS1, PDE2A, TUBGCP2, BCOR, RIT1, RASSF4, EID3, RETREG3, RNF19B, TSLIG3B, ARID1A, ZNF821, WDR11, RASGEF1B, COL3A1, BTK

Column: pcbi.1010761.s009.xlsx-Endo_GEMs-V1101
Genes (23): ZYG11B, TTPAL, SLC25A20, PHF6, DENND10, SLC39A8, GABRP, RHOT1, RRP12, KRABD5, RPS6KA5, CERK, NFKBID, SPIB, USP47, ABHD13, SIK3, TEP1, HCFC2, TUBGCP5, FBXW4, DGCR8, U2AF1L4

Column: pcbi.1010761.s009.xlsx-Endo_GEMs-V1102
Genes (27): SHLD2, PHKG1, ATP2B1, ZNF514, GLE1, KRIT1, PIEZO2, BCL11A, ARID2, OPN3, CDKN2D, GAPVD1, GNG11, TMEM260, VPS54, EP400, MARF1, KLF7, USF3, FHIP2A, SH3TC1, PDGFD, RBP7, C2orf68, PAQR6, ZNF480, PHTF1

Column: pcbi.1010761.s009.xlsx-Endo_GEMs-V1103
Genes (26): MTERF1, DHX34, RPS6KC1, MTMR12, CAPRIN2, AKTIP, ATOSA, TCHP, ZNF75A, NOL12, SETD4, SAMTOR, NFKBIB, BCAS4, FAAP100, SETX, LPCAT2, GGT1, URGCP, MMS22L, PLXNB2, ZNF445, CREBBP, CTDSPL2, NKRF, ANKFY1

Column: pcbi.1010761.s009.xlsx-Endo_GEMs-V1104
Genes (27): CCDC97, DERL3, DNAAF9, LRRC27, TP53I11, SNRK, MDM2, SERPINI1, LRRC37B, LILRB1, TTC22, SNX29, TRIM35, RALGDS, TNS2, MIDEAS, DCAF15, KIF1B, GATAD2B, CEBPD, EGLN1, GALNT2, UQCC5, GCH1, RECK, SMG6, RAD54L2

Column: pcbi.1010761.s009.xlsx-Endo_GEMs-V1105
Genes (22): APOOL, ATF5, MED16, IGFBP6, TAS2R4, RBBP5, ATXN2L, HPSE, ZNF528, ATP9B, PIAS3, ZNF26, PPM1A, CSTF2T, EFNA1, KDM6B, RNF41, RBM12, CHD3, MORN3, INPPL1, INPP5B

Column: pcbi.1010761.s009.xlsx-Endo_GEMs-V1106
Genes (26): JAG1, CSF3, RTN1, PBX2, TOX2, RC3H2, RALGPS2, HARBI1, KDM3B, ZNF669, ABCD4, ZBTB11, DGCR2, QTGAL, TARS3, RIMKLB, TENT4A, FAM76B, GSTA1, TYW5, PLEKHN1, ARAP1, UMAD1, SRRT, GCNT2, POLR3A

Column: pcbi.1010761.s009.xlsx-Endo_GEMs-V1107
Genes (27): STAMBPL1, TOP2B, UMAD1, VPS18, NRIP1, ADAMTS5, AKT3, ZNF525, TRAF3, TBC1D25, PRSS23, ATG2A, CCL5, SMYD4, PAPOLG, NSMAF, FGD4, MMAA, NOTCH4, PTPRN2, MFSD11, EIF2AK3, SETD2, ATP6V0A1, LYPLAL1, TKTL1, OSBPL10

Column: pcbi.1010761.s009.xlsx-Endo_GEMs-V1108
Genes (28): HEG1, FUOM, ATXN1, ATXN7L3B, EHMT1, TCHP, NUP214, DENND2C, ZBTB34, PLAGL2, AMFR, CERT1, NOMO3, TXNDC11, TMEM91, ACSS1, INTS3, LRRC58, INTS8, TMEM267, AARSD1, CAPN3, MACC1, FAM199X, CDH13, EDEM1, CLN3, ZNF318

Column: pcbi.1010761.s009.xlsx-Endo_GEMs-V1109
Genes (25): HVCN1, ZNF701, RBP7, SNX27, JAK3, SLF1, HERC1, TCN2, CKLF, AUTS2, TNNC2, SNCA, HOXB2, RRP12, AP3M2, NAMPT, TBC1D20, CLSTN3, KLF7, VCPIP1, EBLN2, NUP160, ATG16L2, CREB1, HDAC4

Column: pcbi.1010761.s009.xlsx-Endo_GEMs-V1110
Genes (26): EEIG1, SLC35E3, SLC38A12, PTBP2, MT1M, NLRP1, MAP7D3, MAP1LC3B2, RBM45, ST3GAL1, ZNF703, FHL3, SPSB2, DDX19A, UBR4, TBCCD1, NFE2L3, EIF5AL1, ENGASE, TET2, RND1, PDGFD, PIDD1, IRGQ, NABP1, ZNF684

Column: pcbi.1010761.s009.xlsx-Endo_GEMs-V1111
Genes (26): SAT1, RNF220, ADAM19, IL6ST, VNN2, SMAD3, FXYD2, SETX, GNB4, DFFB, MRPL1, NPIPA1, ARHGEF40, C2CD5, TMEM33, SMAD4, RIPOR2, ARMH3, TLR5, KDM4C, CATSPERG, FRY, SLC16A7, CCNB2, RBP1, SPAG9

Column: pcbi.1010761.s009.xlsx-Endo_GEMs-V1112
Genes (26): TMEM176A, CBX7, ZNF606, PIGB, TMEM127, ZNF665, ZNF677, CSKMT, TAMALIN, LAMB3, HEATR5B, REL, KAT7, ARHGAP1, HCFC2, CCDC14, NOXA1, ADCK1, CES4A, DDHD2, PLAGL2, ARHGAP35, KAT6A, TBC1D2B, SMNDC1, TCF7

Column: pcbi.1010761.s009.xlsx-Endo_GEMs-V1113
Genes (28): SENP3, ALKBH6, GPANK1, CENATAC, ACSM3, TRIM13, ARK2N, BANP, EME2, SGMS2, GNG4, MSI2, TMEM87B, CCDC126, RABGEF1, YBEY, PARP6, DNASE1L3, PEX39, NCOA2, SNX14, PCNA, PDS5A, ZNF570, ZNF605, BKGD, POLK, TAOK1

Column: pcbi.1010761.s009.xlsx-Endo_GEMs-V1114
Genes (24): ICE2, NUMA1, TLE4, TK2, PLA2G6, FAM43A, CCDC159, DOCK5, NRAS, TSLIG3C, DRAXIN, UBR1, CCNYL1, HIF1AN, DGKQ, SAMSN1, ZNF281, DUSP6, NCKAP5L, EDRF1, PDE2A, MX1, ZNF638, HEATR5B

Column: pcbi.1010761.s009.xlsx-Endo_GEMs-V1115
Genes (29): BOLA2B, RALGAPA2, AVL9, GAB2, RFX2, CLDN11, RFESD, RRAD, PTCH1, UBOX5, ZNF320, SMCHD1, SESN1, ALG6, LAYN, ZNF540, OGG1, DGAT2, XBP1, ZNF487, GPATCH1, SLN, PDE4D, PIK3C2B, ASXL1, PHF12, RABGAP1, MGA, COL7A1

Column: pcbi.1010761.s009.xlsx-Endo_GEMs-V1116
Genes (27): ARMC5, ABHD10, CRTC1, HILPDA, APOBEC3G, DAPK1, NCKAP5L, LAMC2, DHX57, NFKBIB, SF3A1, EDEM1, KDM2B, RAB29, RASSF7, TUT7, ZNF592, PCDH17, ARHGEF2, ZFPM1, ZNF317, ABCA5, GSAP, ING1, PTP4A3, ZNF677, HAUS3

Column: pcbi.1010761.s009.xlsx-Endo_GEMs-V1117
Genes (24): CXXC1, HOOK3, RAB11FIP4, RAB30, MT2A, ZDHHC6, IGHMBP2, GALNT7, GGA2, PHACTR1, VAMP4, KBTBD3, SDC4, GKAP1, TBCCD1, PTBP2, OSBPL10, POLR3A, CEACAM21, BBS2, GNB4, ITGA2, SUPT6H, LIPE

Column: pcbi.1010761.s009.xlsx-Endo_GEMs-V1118
Genes (27): GTF2B, PBX2, CPQ, CEP57, MIA3, TPCN1, UBXN7, HDAC10, MTERF2, C11orf21, CATSPER2, C1orf174, MLLT3, TMEM267, FAM162B, CAPN15, GOLGB1, GABRP, ANGEL2, ACVRL1, ZMIZ1, MACIR, ATF2, AGFG2, STRADB, LRP2BP, IRAG2

Column: pcbi.1010761.s009.xlsx-Endo_GEMs-V1119
Genes (26): CWC25, DPP8, SPATA2L, EEIG2, PCOLCE, COCH, SHPRH, ZNF431, CFL2, AUTS2, ARNT, GMEB2, CTBP1, FYCO1, B3GNT7, KLRB1, CD79B, FAM76A, TTPAL, PDE9A, OLFML2A, CASD1, ARHGEF2, SPINT2, RNF170, CDK19

Column: pcbi.1010761.s009.xlsx-Endo_GEMs-V1120
Genes (27): GOLGA7B, RHOU, GABARAP, ARHGAP27, PGBD2, BEST1, FKRP, PIK3C2B, GDF15, MICAL2, NQO1, SZT2, TTLL4, NR3C1, WDR83, EPS8L1, RPA1, APAF1, FSCN1, C1orf56, STAT5A, ADARB1, C12orf76, PHKA2, ENPP4, ZNF121, C10orf95

Column: pcbi.1010761.s009.xlsx-Endo_GEMs-V1121
Genes (26): RANBP2, DGKH, GNG4, LRG1, SYNC, ARMC7, KRIT1, MCPH1, RPS3, GTF2IRD2B, COL1A1, KPNA6, YOD1, MTF1, DMAC2L, ZNF92, APOBEC3G, UPF3B, KIF3A, ARMC8, NUPR1, PRDM15, CHFR, FBXW7, ST3GAL6, ZDHHC20

Column: pcbi.1010761.s009.xlsx-Endo_GEMs-V1122
Genes (23): ACACB, CAVIN3, DPYD, TTC22, SCX, SLFN13, CUL4A, RNF168, USP4, OSBPL11, TBC1D9, CLDN11, AP1M1, TRAF5, ZNF529, FES, COL5A1, UBR1, SLC7A7, STRN, TUBB4B, RANBP9, RHOT1

Column: pcbi.1010761.s009.xlsx-Endo_GEMs-V1123
Genes (26): RRM2B, SP140L, NFKB1, BIRC5, LENG1, STX17, SCAPER, APPL1, SNTB1, LRRC28, ABHD18, SNX13, USP4, CDKN2AIP, CAPN7, ICA1, IER5L, PRKCB, RBM14, CMKLR1, TMTC2, ZSCAN5A, NAA25, AKAP17A, RMND5A, USP20

Column: pcbi.1010761.s009.xlsx-Endo_GEMs-V1124
Genes (27): CLMN, LRRC28, COL8A1, SPRR3, VHL, GALNT2, RUFY2, LPGAT1, MRI1, SNRNP48, ANGEL2, TTC13, CUTC, RBM33, UAP1, MTERF1, DENND6B, DEPP1, MOAP1, RDH10, ATP11A, NR3C1, MKLN1, GMCL1, SELL, RDH5, B3GNT2

Column: pcbi.1010761.s009.xlsx-Endo_GEMs-V1125
Genes (26): KLF9, NBPF19, KAT8, TOR1AIP1, CCDC32, APOBEC3D, THBS2, TENT2, RAB1B, ANKRD42, LILRA2, TFPI2, POFUT4, ADAMTS10, TBC1D2B, SESN2, ZNF319, XPO7, PTCH1, DENND1B, ZNF487, OGG1, ZNF439, USP9X, CNPPD1, STX3

Column: pcbi.1010761.s009.xlsx-Endo_GEMs-V1126
Genes (26): STMN3, PATL1, ZNF345, STARD3, PI4KB, DYRK1B, BTN3A3, C5orf63, SLC10A7, N4BP1, NOTCH3, HCFC2, SETD1A, DCAF16, PIK3CD, SH2B3, CBFA2T2, TRERF1, CHST2, AP1M1, UNK, KLF16, GPR68, USP25, ST6GALNAC3, PBRM1

Column: pcbi.1010761.s009.xlsx-Endo_GEMs-V1127
Genes (26): TRIM33, TMTC1, JARID2, NUDCD3, POU2F1, FOXO3, TP53INP1, ANKRD49, RAB27A, BEX5, CD4, FUT8, AHI1, TULP4, EFR3A, RNASEK, ZNF43, ASPSCR1, AJM1, PRKCD, TRIM11, MAP3K8, BOD1L1, SSBP2, SAA2, RANBP6

Column: pcbi.1010761.s009.xlsx-Endo_GEMs-V1128
Genes (27): POMC, ZNF844, ZBTB37, CHD3, CALHM2, EML4, ARHGEF11, TNFSF12, CCDC7, ETNK1, CUTC, ATMIN, CFD, FBXO38, PSPC1, FXYD6, PTBP2, DCAF8, DYNC2I1, SORBS2, NADK, AK9, YJEFN3, CLK2, TRIM46, BAMBI, DNAJC13

Column: pcbi.1010761.s009.xlsx-Endo_GEMs-V1129
Genes (25): CASC3, STK38, URGCP, ZNF518B, SERINC5, USP49, AQP3, FYRD1, CTSB, PRMT7, ZSWIM4, LTB4R, RAB9A, NNT, GPR162, UBE4A, ZBTB48, AGFG2, TRMT13, AP5Z1, BACH1, TNF, PDS5B, GADD45G, PHACTR4

Column: pcbi.1010761.s009.xlsx-Endo_GEMs-V1130
Genes (22): FBXO9, FMR1, PRSS8, TPM1, PDP1, NSF, ZNF562, ACAD8, ATXN1L, COL3A1, FBRS, BRCC3, DTX3L, TNPO3, CD160, MTMR4, SNRNP48, R3HDM1, FAM193B, CHRNE, LYPLAL1, SPNS2

Column: pcbi.1010761.s009.xlsx-Endo_GEMs-V1131
Genes (27): ZNF395, RAB3GAP1, ZNF550, SDR39U1, ATG16L1, KIFC2, SIK3, ARL5B, MYL2, ANKRD27, GTF2H2, ZZEF1, FBXL17, ZMYND8, COL12A1, TTBK2, PRRC2B, TCF7L2, ERGIC1, NDOR1, CA5B, ANKFY1, CAMKK2, RAMP3, BBC3, NDST2, RBM34

Column: pcbi.1010761.s009.xlsx-Endo_GEMs-V1132
Genes (25): ADAM17, ZNF583, ZNF776, PRKCE, TAMALIN, TAL1, DCAF8, TAF13, REC8, MBD3, APBB3, LYPLAL1, CDKN2AIP, NUP50, ZMYND11, LAMB1, HSPH1, BHLHE40, ATAD2, DPT, ZNF467, KRT16, METTL18, RNF125, CHST15

Column: pcbi.1010761.s009.xlsx-Endo_GEMs-V1133
Genes (27): CD24, FAR2, GOLGA8A, FAM193B, ZNF747, JAZF1, NCDN, SMG6, S100A7, SCIMP, NSUN6, STARD4, NKRF, GCA, AKTIP, ZNF419, TMEM88, BAHD1, FANK1, GARIN2, C1orf162, USP53, AGFG2, CDK11B, IFT38, MTREX, UPF3B

Column: pcbi.1010761.s009.xlsx-Endo_GEMs-V1134
Genes (28): QRSL1, OTULIN, ABL2, MAP3K1, LAG3, RAB2B, ENO2, USP28, IKBKB, ZBTB33, RHOQ, PHF3, CENPT, ALDH1A1, QTMAN, MVD, GAK, REXO1, ARID1B, RARRES2, ZNF699, TP53INP2, MATN3, SEMA4F, MTHFR, TXNRD1, STARD4, PUS7L

Column: pcbi.1010761.s009.xlsx-Endo_GEMs-V1135
Genes (24): CCDC30, SERPINE2, FAP, PALM, PEAR1, ZNF264, RSKR, SMG6, FEM1A, PDK1, TBC1D15, NDE1, NT5C3A, RNF14, FCF1, SULT1C4, MYOM2, C2CD2L, VPS18, MUC4, PUS10, LCORL, POU2F1, MRI1

Column: pcbi.1010761.s009.xlsx-Endo_GEMs-V1136
Genes (29): ZNF671, GNB5, GIMAP8, BTBD7, ZNF678, F5, CHFR, RBMXL1, MYO7A, SEC24A, TFE3, IRF9, SPMIP8, CDK1, ARMC2, CEP250, SIK3, EIF4E3, USP47, KPNA6, APLN, TFEB, ZFYVE16, TTC33, MCF2L2, PELI3, CAPN10, TNKS, IL33

Column: pcbi.1010761.s009.xlsx-Endo_GEMs-V1137
Genes (26): CDC42EP4, CRYZL1, CNEP1R1, CHKB, HACD4, DOK3, PIBF1, PIK3AP1, ATG13, ANKRD49, TNFRSF25, CDA, FAM8A1, SH2B1, AKT2, DOP1A, DNAJC10, SLC71A2, ATP6V0A2, ORAI2, MSI2, RASSF7, ZNF845, MAP3K14, STS, CHMP7

Column: pcbi.1010761.s009.xlsx-Endo_GEMs-V1138
Genes (26): STK32C, CLOCK, THAP7, EID3, STX17, ZNF43, DERL3, BORCS5, FAR2, ZNF382, ZNF212, KRT19, SLFN13, ACAD8, VIRMA, MYLK, WFDC2, KAT7, SRGAP2B, SETD2, TMEM45A, SIN3A, PHC1, ASNS, EXTL3, UMAD1

Column: pcbi.1010761.s009.xlsx-Endo_GEMs-V1139
Genes (27): SEL1L, TMEM161B, PLEKHG3, PGBD4, WDR82, HERC3, ICA1L, DBF4, SLC35A3, PPP1R3B, ZNF518A, MT1E, CAPS, GATAD1, SLC25A36, ADAM19, CWC22, CREB3L2, TMX3, TCFL5, NQO1, RPRD1A, ZNF707, TBC1D24, ITPR2, C12orf75, VPS11

Column: pcbi.1010761.s009.xlsx-Endo_GEMs-V1140
Genes (22): ZNF561, AP1G2, CENPB, DTX3L, RARRES1, OTUD7B, TWIST2, TOR1AIP1, TAPBPL, ITGA2, SRGAP2C, PRPS1, GTF2B, TBC1D20, IKBKB, CA9, MKNK1, CCL4, TRMT2B, LYRM1, MDM4, CTCF

Column: pcbi.1010761.s009.xlsx-Endo_GEMs-V1141
Genes (24): URGCP, IGFBP6, IGHMBP2, ASCC3, CNNM3, SMCO4, SF3A2, FBXL4, IGIP, NUP43, ARHGAP26, FBXO44, USP9Y, ARID2, ZNF839, AIF1, CENATAC, ZNF775, PPP1R15B, DYNLL2, RAB21, NR1D2, CCDC9, ELMO2

Column: pcbi.1010761.s009.xlsx-Endo_GEMs-V1142
Genes (26): POLR3E, GPS2, BLOC1S3, IL6, CCDC174, FMO5, TMEM80, SEL1L3, KIAA0232, GATAD2B, FKBP11, HOXB3, STAT5A, ZNF316, RANBP10, TMEM87B, RASA1, SC5D, CUL4B, CENPB, SENP5, TNF, GALK2, UGGT1, COCH, DDX39B

Column: pcbi.1010761.s009.xlsx-Endo_GEMs-V1143
Genes (27): MMP11, SCAMP4, KLHL2, MRI1, KLF16, ADM5, SEPSECS, TLE3, KIF21A, RPS29, ZNF765, NAA25, CTC1, WWP1, ZNF26, PRDM8, CDA, ULK4, RASSF7, CHRNE, CYB5D1, CD70, AKR1C2, RIC1, MACC1, DUOX2, ZNF688

Column: pcbi.1010761.s009.xlsx-Endo_GEMs-V1144
Genes (27): ZNF445, RAPGEF6, PATZ1, MAN1A1, IRAK2, AP1G2, IGFBP2, CCDC82, EPHX2, CNEP1R1, SLC25A40, ARHGAP12, SLC39A8, AMY2B, XKR8, NAA40, APCDD1, TNFSF14, CXorf38, EPHA2, CCL3, VPS41, AGAP6, NACC2, GATAD2B, COL5A1, IGF2

Column: pcbi.1010761.s009.xlsx-Endo_GEMs-V1145
Genes (26): PEAR1, ASTE1, C2orf69, XRN1, SGPP1, TEP1, SACM1L, PROSER1, TEPSIN, TTC13, C3orf62, HELQ, MED14, BTK, TNC, RANGRF, KCTD20, INPP5F, SYNE2, WDR54, C16orf54, CEP170, MTMR12, SLC35A1, LRIG2, TRPS1

Column: pcbi.1010761.s009.xlsx-Endo_GEMs-V1146
Genes (25): CCND2, MON1B, CMC1, IFIT5, TRIM23, TBXAS1, NR4A2, HLX, MXRA5, NFE2L3, PIKFYVE, RRAGD, RP9, KDM5D, ZNF318, ACYP2, LAYN, ADAT2, LYG2, TAF8, CHD1L, JUP, CCL7, ERRFI1, CRLF3

Column: pcbi.1010761.s009.xlsx-Endo_GEMs-V1147
Genes (26): HUWE1, ZNF266, PTGR3, DNASE1, CTBS, ZNF595, GBP5, ZNF385A, NUAK2, MAPK8IP3, MAN2C1, ZNF91, SFXN5, CP, BRD1, TRANK1, USF3, DIS3L2, BKGD, PPFIA1, CLCA2, DLG1, PUM2, CRTC3, RBM14, CD1D

Column: pcbi.1010761.s009.xlsx-Endo_GEMs-V1148
Genes (24): SFMBT2, PTBP2, CADM1, DCTN4, PANK4, PURB, FBXO44, SPOP, FAR1, GAB2, DHX40, TRANK1, DCP1A, BORCS5, HUWE1, DCAKD, ARSD, ZNF362, SMG7, NCOA2, LACTB, ZNF263, NOCT, RNF4

Column: pcbi.1010761.s009.xlsx-Endo_GEMs-V1149
Genes (26): RALGAPB, GADD45A, NEIL2, ZNF793, CCL19, CATSPER1, RFX1, CHMP6, ING5, ZNF554, TULP4, CLIC3, TMEM192, NOL12, PBXIP1, HSPA1L, KIAA0513, DUSP10, SGSM3, HEXD, ZNF180, AP4S1, NUP214, IQCB1, ZNF528, FURIN

Column: pcbi.1010761.s009.xlsx-Endo_GEMs-V1150
Genes (21): DYRK2, LYVE1, PLXNB2, ETV1, RSAD1, LRRC32, ABCB7, DUSP22, GTF2H2C, RAD51D, IRF9, BIRC3, SSBP2, ATM, ARHGAP24, OSGIN2, CEP290, GOLGB1, CAMK1D, SLC25A20, ZNF451

Column: pcbi.1010761.s009.xlsx-Endo_GEMs-V1151
Genes (25): IPO8, WWC3, MCOLN1, DSC2, MMRN1, TMEM106B, RASA1, ENGASE, PIK3CB, AGTPBP1, CXCL10, SLC7A11, RBM41, LTB4R, FRMD8, SLMAP, UBXN2B, S100A2, BASP1, KRI1, GALT, RBM10, NCDN, OAS3, GPCPD1

Column: pcbi.1010761.s009.xlsx-Endo_GEMs-V1152
Genes (24): TFE3, SH2D3C, LRRC14, FAM13B, CREBZF, THAP2, PIK3C3, SPEN, PPP1R15B, PURB, ZNF121, ZNF484, USP9X, QPCT, ZNF562, ZNF800, LTB4R, MMP19, SYNC, FAM76B, QRICH1, SMAD3, EML2, KAT7

Column: pcbi.1010761.s009.xlsx-Endo_GEMs-V1153
Genes (28): ZNF397, TRIM25, SNIP1, RGP1, SH2B1, TYW1B, ZNF589, PREX1, VAMP4, SYNPO2, DRAM1, TNPO3, GATAD2A, ICAM1, RBM41, USP21, PLCL1, DMAC2L, ZNRF1, FAM8A1, RALGDS, SLC71A2, HEATR3, DHX58, RBM12, EBF1, ELMO1, ZNF829

Column: pcbi.1010761.s009.xlsx-Endo_GEMs-V1154
Genes (29): TTL, ZNF740, CCNY, DGCR2, BANP, RNF113A, MVB12B, ZBTB16, N4BP2, SCAPER, ACSF3, IL1R2, CD83, NPC1, MXRA8, ACTN1, SLC20A1, CD9, HAGHL, CFAP410, TMEM170A, UGDH, PBX2, POGLUT1, PLAUR, ZNF267, ZNF563, ZMIZ1, PPM1D

Column: pcbi.1010761.s009.xlsx-Endo_GEMs-V1155
Genes (26): DNAJA4, SRGAP2C, DCP1B, SNRNP48, SWAP70, LY6K, HOXB4, MED17, ARMCX4, MLLT3, GGT1, SPIN2B, LILRB3, CHRNB1, CNTRL, PDGFRL, ATR, CCDC146, OBI1, ENGASE, NUP107, CAAP1, KIF1B, TMEM120A, RNF38, P2RY8

Column: pcbi.1010761.s009.xlsx-Endo_GEMs-V1156
Genes (26): IGF2, TFDP2, CATSPER2, CNEP1R1, IRF2BPL, TBKBP1, CNOT8, CTSD, CKB, SLC46A3, KLF9, BLOC1S3, MAP3K12, POC1B, DENND5A, MCAM, KLHDC4, VWA5A, SCAF4, GRB10, CCSAP, SNCG, CCR10, RALGAPA1, FAM221A, ZNF652

Column: pcbi.1010761.s009.xlsx-Endo_GEMs-V1157
Genes (26): CLOCK, SLPI, CGAS, PROSER3, ARHGEF37, NOL12, ZNF510, RABGAP1, MVB12B, GPM6B, DDX3Y, FAM193A, MEPCE, DHX38, SQLE, PIK3C2A, ZNF568, EXOG, KRIT1, NELL2, CDK6, SPRR2A, PPP1R9B, GBA2, CENPT, ATF1

Column: pcbi.1010761.s009.xlsx-Endo_GEMs-V1158
Genes (26): ABHD10, KLHL36, AGL, PUM1, NFIL3, AKR1C1, CD160, IL17RA, POLM, SFXN5, CNFN, ZNF417, BANP, ACTB, TAF1, PIKFYVE, PPP6R3, ST6GAL1, NOL12, PHKB, ZNF362, SIN3B, PHC3, BEST1, LIMD1, INPP5F

Column: pcbi.1010761.s009.xlsx-Endo_GEMs-V1159
Genes (26): YBEY, FEM1A, FOXO4, MYO5A, DOCK5, KLHL9, RUFY2, DHX38, PACS1, MAP7D3, HSPA1A, USP36, TGFBR1, RBM43, PURA, INTS15, GPAT3, FRS3, ATP6V1B2, SC5D, RXRB, DSP, ARAP2, UBOX5, OSBPL5, LRRC58

Column: pcbi.1010761.s009.xlsx-Endo_GEMs-V1160
Genes (27): WDR44, ANKDD1A, RBP1, TFE3, ZNF800, RASA1, ARID1B, IL21R, PREPL, GIMAP6, SPG11, FBXL4, TBC1D20, RASGEF1B, AMFR, CUL4A, NFIL3, USP12, SNAI1, ZNF544, SLC25A53, USP4, RECK, GIMAP5, IP6K1, HPS1, TMEM120A

Column: pcbi.1010761.s009.xlsx-Endo_GEMs-V1161
Genes (26): D2HGDH, TCAP, MRTFB, ACBD4, VPS53, CHFR, ERGIC1, RIPK3, NCOA3, ANXA3, FLCN, CASD1, SMG5, CHUK, VAMP4, PRKD3, AFAP1L2, ZNF12, NFATC2IP, CES2, SERPINB4, SCAMP1, NPW, THBS1, SEMA7A, EME2

Column: pcbi.1010761.s009.xlsx-Endo_GEMs-V1162
Genes (25): RHOU, JADE2, RIN3, TUBGCP6, STXBP2, TRPS1, ZCCHC10, DNAJC10, VTI1A, IGIP, HDAC10, TMEM40, MGA, NRROS, MICU2, ZNF527, EXOC3, HIPK2, TOB1, INPPL1, HNRNPLL, SAMD1, TBC1D4, GUCY1A1, WDR54

Column: pcbi.1010761.s009.xlsx-Endo_GEMs-V1163
Genes (27): DENND6B, TASOR2, PARD6A, CYP2R1, CLK2, ZNF790, ARB2A, BCKDHA, BBS2, JAML, POLR2A, MKNK1, RSAD2, RBM45, EP300, CEP350, NR2F1, U2AF1, ZNFX1, ATG7, PTMA, ZNF506, CEACAM21, RC3H2, GOLGA8A, MTMR6, PHF21A

Column: pcbi.1010761.s009.xlsx-Endo_GEMs-V1164
Genes (27): PI16, NHSL2, FAM169A, HIP1, AQR, INPP4B, ID4, INPP5K, MEGF9, NSMAF, ACP5, SMG5, SRGAP2B, ZC3H12D, SLC71A2, FCSK, DCTN4, TRAPPC9, PDE4A, RIPOR2, MIDN, PROCA1, GPAT4, ZFR, XKR8, ZFX, RPS6KA5

Column: pcbi.1010761.s009.xlsx-Endo_GEMs-V1165
Genes (25): PIKFYVE, DCAF1, SKI, SLC16A7, NUP160, ASCC3, TNRC6C, ACE, ORMDL3, VPS53, ZFP91, FHL1, FBXL4, SAP30, TENT2, CRKL, DENND6A, MOAP1, LIG4, STMN3, PARP4, FOXO1, LRBA, WDFY4, ATG14

Column: pcbi.1010761.s009.xlsx-Endo_GEMs-V1166
Genes (26): RFNG, DDX19A, STX17, EVI5, RNF41, MIEF1, TMF1, SUCO, AP1AR, XYLT2, ATXN3, ZNF75D, TAF13, GCLM, SAMD1, MTHFR, CLOCK, ZNF7, BRD9, ZBTB43, ANKMY1, PPM1D, UVRAG, NACA2, HSPA1A, HEG1

Column: pcbi.1010761.s009.xlsx-Endo_GEMs-V1167
Genes (26): GOLPH3, SHROOM4, RANBP2, ZC3H6, RAD1, SPON1, CUL9, ZKSCAN8, AGFG1, ATP2B4, PPP1R3F, TMEM158, FAM13C, ITPKB, NR3C1, UGDH, PIM2, AFF1, RAB33B, SLC7A7, STRBP, MAST4, FBXO34, AP5Z1, ZNF200, RPGR

Column: pcbi.1010761.s009.xlsx-Endo_GEMs-V1168
Genes (25): FCHSD2, NEK8, ZFAND4, KIAA0586, TAGAP, ZC3H6, ATOSA, SESTD1, CRTC2, TRAPPC9, PALM, CSAD, FBXO9, EIF5A2, KLF9, ZNF721, NABP1, CAPN10, ADCK1, PLCXD1, OSBPL11, PIEZO1, SLC16A7, ABHD17A, ZNF420

Column: pcbi.1010761.s009.xlsx-Endo_GEMs-V1169
Genes (26): NTHL1, H2AC25, CDK11B, DUSP2, ZNF624, MCM9, ZNF605, SEMA3A, SCAPER, WDR27, CEP350, SELENOO, PDE6B, OBI1, NFKBIB, ABCB10, SRD5A3, CEP57, DHX34, LRP1, NOL4L, CCDC28A, LRIG1, AP3M1, EXOC6, AP1G2

Column: pcbi.1010761.s009.xlsx-Endo_GEMs-V1170
Genes (27): KIF19, AMPD3, ATXN7L3B, CDK11A, CHD7, ARAP3, SCN1B, PBRM1, SLFN12, RDH10, ACAP3, KAT6A, SPOPL, PLXDC1, GMEB1, PLXNB2, GMIP, ABHD13, ZNF384, PWWP2A, DHRS3, ZNF778, VEZF1, CNOT10, ANAPC1, MAFK, CLSTN1

Column: pcbi.1010761.s009.xlsx-Endo_GEMs-V1171
Genes (25): PIGN, MAP3K3, CXCR3, KAT6A, CCNK, USP33, ZNF646, TMEM131, CREBZF, VPS13D, TECPR1, SPG11, KDM3B, RABL2A, SLC2A4RG, ARSB, IGFBP6, SLC17A5, DNAJC16, DDX60, ZNF76, ZCCHC24, REV3L, TAB3, NAPEPLD

Column: pcbi.1010761.s009.xlsx-Endo_GEMs-V1172
Genes (25): NCOA1, RNF168, CRYZL1, DUOX1, ACYP2, SLK, F2RL3, LCORL, TNFRSF18, DNAAF9, SLC35E1, NPTN, AJM1, KCNK6, FBXO34, TBL1X, PGGHG, SETDB2, SLC2A6, GTF2IRD2, SH2B2, ARID3A, CLSTN1, TLR4, ZFAND2A

Column: pcbi.1010761.s009.xlsx-Endo_GEMs-V1173
Genes (26): LGALS8, ZNF764, TMCO6, KIAA0040, WARS1, DDX19A, HPS1, SYS1, ZBTB34, CPEB3, FAM219B, DIDO1, UBXN2A, ARHGEF9, CWF19L1, SFRP1, USF3, TSGA10, DFFB, ZSCAN16, ACSS2, ZFP30, RPRD1B, CPPED1, PEX1, MTRFR

Column: pcbi.1010761.s009.xlsx-Endo_GEMs-V1174
Genes (26): POFUT4, BICRAL, BBC3, ANKRD17, MRPL53, ZBTB14, GSAP, GKAP1, ICA1L, RAMP3, PTCD3, RAMP2, RAPGEF1, SMCHD1, MED13L, PTPRN2, ZFP90, ZNF304, SSH1, RXRB, ZNF350, GALK2, LEF1, NSUN6, DICER1, MTHFR

Column: pcbi.1010761.s009.xlsx-Endo_GEMs-V1175
Genes (27): MAPK11, UBE3D, TADA2B, HACD4, ZMIZ1, TOP3A, S100PBP, KRT6A, FGR, TBL1X, NEIL1, PSCA, PIP5K1B, B3GNT2, DDX39B, CDK19, WDR83, LIPT2, LRIG2, FGFR1, REL, RBM41, WDR48, FBRSL1, CUL5, PALM, KMT2D

Column: pcbi.1010761.s009.xlsx-Endo_GEMs-V1176
Genes (26): RAB2B, GOLGA7B, H6PD, COL1A2, GIGYF1, AP4E1, AKTIP, FAM13C, WDR89, ST3GAL1, H2AX, WDR5B, PLXNB2, PCDH1, MAP3K7CL, CAV1, MROH8, NFX1, UBR5, MAP2K4, RFESD, ABHD5, NF1, EPG5, LYNX1, SENP7

Column: pcbi.1010761.s009.xlsx-Endo_GEMs-V1177
Genes (27): UHRF2, FOXN2, KDM6B, RASA3, SERTAD2, ATG9A, NISCH, ATP7A, PYROXD1, CATSPER2, ARFGEF1, ZNF699, SKIC3, ZNF296, ZNF101, SMG6, FCHSD1, H4C5, ARHGAP26, TTBK2, TTC21B, MASP1, NBPF3, SDR39U1, PPP6R3, KBTBD7, MAST3

Column: pcbi.1010761.s009.xlsx-Endo_GEMs-V1178
Genes (28): IFI27, SOAT1, PTGER2, FAM117B, CEP85L, ZNF16, RAB12, FKBP4, TOX2, MIEF1, GATAD1, MACIR, NGLY1, METTL8, BRCC3, PI4KA, LOXL1, TRAPPC5, RNF141, CD79A, SUSD6, BROX, EPCAM, KANSL2, DIP2A, FGL2, SLF2, SAMD1

Column: pcbi.1010761.s009.xlsx-Endo_GEMs-V1179
Genes (23): WASHC2C, ZNF429, XBP1, DLL4, RARRES1, SIRPB2, CSTF2T, PTPRN2, PRDM15, REV3L, TRMT13, CDKN1A, COL13A1, UBE4B, MRE11, AGO3, TUBA1B, ZNF528, AKAP12, SLC18B1, C1GALT1, JAK2, SLC25A40

Column: pcbi.1010761.s009.xlsx-Endo_GEMs-V1180
Genes (29): BMAL1, STX17, NR2C2, MMRN2, MAPK11, PGF, YOD1, ANKRD36, ANKRD36C, TENT2, ARIH1, PARP15, PRH1, GLE1, MTF1, ZNF155, DNAJA4, ZZEF1, MSL1, THAP7, MAML1, MATN3, STRIP1, ZNF786, PCIF1, ULK2, PHF3, ZNF101, EAF1

Column: pcbi.1010761.s009.xlsx-Endo_GEMs-V1181
Genes (28): ATP11B, IGFBP5, NECAP1, RAB12, CPEB4, STX16, CENPW, ZNF708, HGSNAT, ATG2A, RBBP5, BTN2A1, NUP58, ST8SIA4, SETBP1, STAU2, SIMC1, EML2, AGMAT, SLCO2B1, TCFL5, MRPL38, HELQ, RIN2, NUP153, C21orf91, PRR7, MMD

Column: pcbi.1010761.s009.xlsx-Endo_GEMs-V1182
Genes (28): SBF1, TUBB2B, AMFR, STAT6, VIRMA, KLHL6, ZNF677, IKZF4, RAPGEF3, HIPK2, KCNJ8, ASB1, KIF2A, ARHGEF3, GATAD2B, NCBP3, WWC3, MAML1, CTCF, EHMT2, FGFBP3, ZNF264, C2CD5, ANKRD52, FAM76B, JAK3, CDKN1A, ZNF257
